Gene lists read by software from the paper's tables and supplementary files (Rummagene). Names were converted to human gene symbols, whatever the organism studied; row order is not kept.

Genes (5): ZDHHC3, ERBB2, FOXP3, EP300, RPRD1B
Column: pharmaceutics-16-01486.nxml-Table_1-Target

Paper: PMC11597556
